Paper: PMC9826587
Gene lists read by software from the paper's tables and supplementary files (Rummagene). Names were converted to human gene symbols, whatever the organism studied; row order is not kept.

Column: 12920_2023_1431_MOESM3_ESM.docx-0-Table_S3_siRNA
Caption: U/mL and streptomycin (100 g/mL) in a humidified environment with 5% CO2/95% air at **3**  Additional file 3. The siRNA sequences used in this study
Genes (5): CASP3 MAPK3 MAPK1 YWHAB IRAK1

Column: 12920_2023_1431_MOESM1_ESM.docx-0-Gene_Symbol
Caption: The data were obtained from public databases. HCC samples collected before 20**1**  Additional file 1. The description of pyroptosis related genes
Genes (67): MLST8 MAPK1 CASP3 PRKD1 APAF1 TIFA DHX9 AIM2 IL1B CASP4 NFKB1 CASP5 NLRP9 FADD KCNK6 YWHAB MAPK3 BAK1 NOD1 CASP1 BTK MYD88 CARD8 NAIP MAP3K5 PSTPIP1 GSDMC IRAK4 TICAM1 MLKL CTSB RHOA BRCC3 TRIM11 RIPK1 HK1 SUGT1 IRAK1 PKN1 MAPK8 P2RX7 TRAF6 NLRP6 IL1R2 NLRC4 ERN1 IL18 IRF1 CMPK2 IFI16 POP1 BAX GSDMA TLR4 NOD2 IL1R1 SCAF11 GSDMD PYDC2 CDK9 NLRP3 IFNAR1 TNFRSF1A PYCARD IFNAR2 SHARPIN NLRP1
